Paper: PMC8811541
Source: Rummagene, which extracts columns of genes from supplementary tables. Genes are given as human symbols even where the study used another organism, and not in the table's order.

Column: 6258268.f1.docx-0-Gene_Name
Caption: Supplement Table 1: correlations of TPI1 expression with immune cell infiltrating levels in TCGA LUAD and LUSC cohorts  Click here for additional data file
Genes (148): HLA-DRB1, CXCL14, PVR, CD28, HLA-E, CCL16, IL6R, CXCL3, LAG3, KIR2DL1, TNFRSF13C, CD40, CXCR1, KDR, HLA-DPB1, CCL13, CCL26, CXCL17, CD96, CCL11, ICOS, TNFRSF4, CCL22, MICB, CCR1, CXCR4, TNFRSF17, HLA-B, CX3CR1, TNFRSF13B, NECTIN2, ENTPD1, IL6, CD70, ICOSLG, HLA-DPA1, CXCR3, IL10, CXCL5, HLA-F, BTNL2, XCR1, TNFRSF9, B2M, CCR7, PDCD1, HLA-DOA, HLA-DQB1, NT5E, HLA-DMB, CXCL6, TMIGD2, KIR2DL3, CCR10, XCL1, CXCR2, CXCL2, CCR8, KLRK1, CD40LG, XCL2, TNFSF13B, CXCL8, CXCL11, IL2RA, BTLA, KLRC1, CCR6, CD274, HLA-C, CCL24, HLA-DMA, HLA-DQA1, TNFRSF8, TNFSF13, CXCL13, CXCL10, IDO1, TGFB1, CX3CL1, CXCR6, CCL7, CCR9, CCR2, TNFRSF18, CCL19, HAVCR2, CCL25, CTLA4, CD27, HLA-DRA, CXCL16, TNFSF18, CCL8, CD276, CD86, VTCN1, CCL5, CXCL12, HLA-DQA2, CD244, CCL3, CD48, ADORA2A, CCL14, LGALS9, CXCL1, CCL2, TNFSF14, CXCL9, TAP2, CCL28, CCL21, CCR4, CCL23, CCL1, STING1, HLA-A, TNFSF4, TNFSF15, VSIR, IL10RB, RAET1E, CCR5, TNFRSF14, CSF1R, HHLA2, TAPBP, ULBP1, TGFBR1, CCL15, CD80, PDCD1LG2, CCR3, LTA, HLA-DOB, TIGIT, HLA-G, TNFRSF25, CD160, CCL4, CCL27, CCL17, CCL18, TAP1, CCL20, CXCR5, TNFSF9
